Gene lists read by software from the paper's tables and supplementary files (Rummagene). Names were converted to human gene symbols, whatever the organism studied; row order is not kept.

Genes (94): ATM, BCL10, BCL2, BCL2A1, BCL2L1, BIRC2, BIRC3, BLNK, BTK, CARD10, CARD11, CARD14, CCL13, CCL19, CCL21, CCL4, CCL4L1, CCL4L2, CD14, CD40, CD40LG, CFLAR, CHUK, CSNK2A1, CSNK2A2, CSNK2A3, CSNK2B, CXCL12, CXCL2, CXCL8, ERC1, GADD45B, ICAM1, IKBKB, IKBKG, IL1B, IL1R1, IRAK1, IRAK4, LAT, LBP, LCK, LTA, LTB, LTBR, LY96, LYN, MALT1, MAP3K14, MAP3K7, MYD88, NFKB1, NFKB2, NFKBIA, PARP1, PIAS4, PIDD1, PLAU, PLCG1, PLCG2, PRKCB, PRKCQ, PTGS2, RELA, RELB, RIGI, RIPK1, SYK, TAB1, TAB2, TAB3, TICAM1, TICAM2, TIRAP, TLR4, TNF, TNFAIP3, TNFRSF11A, TNFRSF13C, TNFRSF1A, TNFSF11, TNFSF13B, TNFSF14, TRADD, TRAF1, TRAF2, TRAF3, TRAF5, TRAF6, TRIM25, UBE2I, VCAM1, XIAP, ZAP70
Column: mmc2.xlsx-5_Gene_sets-Supplementary_Table_5_Gene_sets_for_gene_set_scoring_analysis

Genes (46): ABL1, ADAM9, APPL1, APPL2, CHST11, DNM2, ENG, FNTA, GCNT2, GLG1, HDAC1, HDAC2, HIPK2, HSP90AB1, HSPA5, ID1, LATS1, LATS2, LDLRAD4, LIMS1, MEF2C, NLK, OGT, PALS1, PDCD5, PDPK1, PPARG, PXN, RBBP7, RNF111, ROCK2, RUNX3, SINHCAF, SMAD1, SMAD2, SMAD4, SMAD5, SMURF2, TGFBR2, TGFBRAP1, THBS1, WWOX, ZEB2, ZFHX3, ZMIZ1, ZNF451
Column: mmc2.xlsx-5_Gene_sets-Unnamed_2

Paper: PMC13669569
